Paper: PMC11231788
Source: Rummagene, which extracts columns of genes from supplementary tables. Genes are given as human symbols even where the study used another organism, and not in the table's order.

Column: tcr-13-06-2674.nxml-Table_1-Gene
Genes (6): CLDN11 CXCL14 ESR2 GAPDH HOXD8 SPINK1
